Paper: PMC4380107 (part 3 of 3)
Gene lists read by software from the paper's tables and supplementary files (Rummagene). Names were converted to human gene symbols, whatever the organism studied; row order is not kept.

Column: 13059_2015_605_MOESM1_ESM.xlsx-methChange_summary-Unnamed_9
Genes (1764): SULF2, CHRND, TMEM44, BCL11B, BPIFA1, PRND, FURIN, FCGR1A, SLC6A6, IFNA14, NAT1, WFDC6, MAG, FCER1A, NCBP1, PRAMEF2, TM4SF20, ADGRA1, IFNA8, USP4, SP8, FXYD4, SELENBP1, CPO, ESM1, PRTFDC1, KLHL36, PNOC, GFAP, SLC28A1, KRTAP15-1, TIMM13, ROBO1, NKAIN1, CASP8, BCL7C, AUNIP, MUC5AC, ELSPBP1, GAS2L1, CFB, NAA16, MSI1, CPB2, RDH5, CSTPP1, CSGALNACT1, MMP13, PRG2, ITPR2, RPS2, KIAA0753, ACTL8, PAX6, MAGEA8, MMRN2, CHRFAM7A, L2HGDH, SPRR2D, HEXIM1, HTR3D, ANKRD7, TSPAN4, CLEC4G, CCDC71, OR10J1, TEKT3, LRIG3, OPHN1, HAL, RPS15A, IL17RE, TRIM43, IFNA17, ANXA4, MARK2, KCNMB1, REG3G, DIPK2B, SLC9C2, CYP2C18, TRPV5, ESYT3, HMGA2, SCGB1D1, DCC, RASGRF2, GSDMC, ZSCAN21, TMEM102, KLRC2, MFRP, C2, LAMA4, KIR2DL1, GATA5, MATN3, PTH1R, KLK6, A4GNT, LYZL6, NRIP2, AK1, LDHD, C3orf22, NPRL3, CKM, ABTB3, ALDH3B2, UBE2U, GRAP, CD81, PLIN1, UBE2V2, PTHLH, NEBL, PRKAG3, SPOCK2, RAB11FIP2, HSPA12B, CORO2B, DCD, CALB2, SCGB2A2, SERPINH1, PIK3R5, HTATIP2, MT1G, CLCN7, PTPRO, LILRA2, FAM110B, FCER2, MAGEB6, UBQLN3, KRTAP20-2, PRKN, AQP7, ARHGDIB, MID1, KRTAP13-2, MLN, DLX1, WEE1, ELANE, HSD3B7, ASRGL1, SERPINB12, CAP2, ARRDC4, TRPC4AP, ADAM2, OPN1LW, TFDP1, SLC5A1, FOXA2, ITGB1BP1, CCL1, CD59, TUFT1, CLEC4E, NBL1, IL5RA, GALNTL5, RTP3, KLHL4, GLRX2, SCN7A, CD93, AHCY, PPP1CC, CTSZ, AMPD1, MSH3, CRB3, SRC, FSTL3, LILRB5, IL20RA, SLC39A5, MIPOL1, ZNF280A, CASQ2, ID4, NRP1, TAAR5, KRTAP13-3, ALDH3A1, C3orf18, SAGE1, LRRC7, HOXA7, KRT71, CCN5, CDH3, RGR, ATP6V1E2, SSTR5, GP1BB, AZGP1, AMT, SLC52A2, FKBP4, CNR1, CLEC4M, CAPSL, MAGEC2, POF1B, ASXL1, OGDH, PLEKHA4, MAGEA2, LRRC61, CRLF1, ANXA9, CST5, P4HA2, GGTLC2, ABO, RDH8, TFF1, VN1R2, ELF5, PIP4K2A, CST1, CNBD2, KCNK1, CARD14, HSD17B2, RAX2, CDX1, HABP2, RLBP1, INSL4, TRPV3, RARRES1, DNMT3L, KCNJ15, IL1R2, CCM2L, PDK4, RUNX3, LYSMD4, EPCAM, SRMS, LILRA3, DNMT3B, PGLYRP2, S100A8, CCR3, CGB5, OR7A5, NLRP14, SMN2, KRTAP8-1, SNX4, LAMB2, KRT33B, ZMYND8, FERMT1, SCG5, TRIM29, TFF2, THAP11, SRSF6, DLGAP4, HTR3C, POLR3D, LAD1, IL36R, DIO2, MS4A7, CCL13, DEFB126, CYP2E1, SYN3, FUCA1, NID1, NPAS2, SFTA2, OR51B4, ADH6, SLC22A6, LCE2C, LRRC15, MEPE, KLK12, CXCL17, APLP1, CITED4, CASP4, PVALB, SPINT1, DNASE1L2, THOC6, AIP, ZNF579, SIM2, RIC3, ARR3, NOSIP, SEMA5A, PDYN, LRRC3, SLC6A18, GPR62, POSTN, ARHGAP27, PSG3, PPP1R14D, CYTL1, ASB4, DSC1, TMPRSS11F, MMP11, OR8B8, ALOX12B, SEZ6L, CCL17, SEC14L4, ADGRE3, ARL4A, CHST13, TM4SF19, OR10H3, PDGFB, FXYD3, SPO11, RLN1, SLC6A12, ALX4, TNFSF8, SLC22A11, PYROXD2, CD300LG, CYSLTR2, GABRG3, SLC29A4, TGM5, COG8, RIMKLA, F5, KCTD14, OPRPN, CDK20, B3GALT1, IL21R, KRT23, PRSS2, ATP2B2, CUBN, B3GNT3, ADRA2C, WFDC11, GH1, ESRP1, ILDR1, TRPM5, ABCC2, CD14, MAPRE1, LRP3, FAM3D, ABLIM1, EPB41L2, SCN9A, PRSS1, FBXO44, OLFML1, CDCP1, PI15, LRATD1, NLRP8, NEK6, A2ML1, NECTIN4, GPR84, TREM2, OLFM1, CYP11B1, GNS, ALDH3B1, MPST, HEPH, HBEGF, RNASEH2A, KCNK16, XDH, IMPG1, MBL2, EREG, SEMA3B, GC, DNAJB8, NINJ2, SLCO2A1, SLC23A2, FCGR3B, BRS3, TAAR6, CHRNB1, MST1, RHOBTB1, CLEC4F, ATP1A3, PLCG2, DNTT, OLFM4, FMR1NB, OBP2B, CSF2, CD300LB, OR1N1, SCNN1D, BACE1, ART1, PLXDC2, NPBWR2, PGM5, HOXD1, ACADL, MAB21L3, GHRH, KIR3DL3, GYPE, PSG5, SLPI, RHOD, FRK, CABCOCO1, BAGE, PRR15L, MBD3L1, IL19, MGAM, LRRN4, SLC2A2, CAPN12, OR1E1, OBSCN, NACC2, GSTP1, BPIFA2, SRP9, PI3, HSDL1, C9, PLAAT5, NLRP6, ZNF22, NCKAP1, IGLL1, CABS1, PGGT1B, OR10H2, CHD1L, C1QTNF4, ATP6V0D2, TXNL4A, MPO, WDFY3, CLDN3, PARP3, SCN4A, CHI3L1, SLN, KRT73, SPRR1B, ABHD16B, GAS2L2, RLN2, ZNF710, CNOT6, PTPN18, GABRA6, OR10A4, APOC2, TNFRSF19, GAGE4, RPUSD3, SULT1B1, CXCL1, NOMO1, SIGLEC5, PLA2G4C, MAGEB1, SPRTN, S100P, TMEM258, OR5I1, UGT1A3, PRSS12, GK2, CFAP46, NKG7, HYAL4, CD164L2, MUC17, TBC1D14, NOX1, MMP19, RGSL1, TREML2, ADIRF, SIRAL2, KRT85, TRPM2, PTCH2, CA5A, STEAP2, CYP2W1, TXN2, PLA2G2A, MMP27, HMCES, SPATA12, COX4I2, PKHD1, AMDHD2, SLC34A3, WFDC2, TPSAB1, KCTD1, SEC61A2, LIFR, GARIN6, AHR, CCDC42, HIVEP2, ANKRD40CL, OTOA, GDF2, CPXCR1, GPD1, MOG, NLRP11, IFI27, TIGIT, CLDN14, HBE1, KRTAP13-4, OR5V1, ADAMTS8, GUCY1A1, ANKDD1A, SPRR3, IL17RC, TGM2, MORN4, FAM9A, CPT1A, FLG, STK38, LGALS14, LUZP4, PNMA2, TLR9, NLRP7, TAS2R38, TMEM171, DEFB118, LPCAT2, NHLH2, GPR39, ZNF610, RGS18, CPS1, GOLT1A, IGFBP2, HPS4, PARD3, IL20, SH2D1A, ADIG, PABPC5, NIBAN1, KRT6B, NHP2, PDZK1IP1, RHBDL1, SULT2A1, PDPK1, PIPOX, RNASE3, CPA3, GARRE1, CSAG2, IL26, GRM4, CNGA2, ALDH1A3, CDX2, PLPP2, RBM38, SYT1, CCDC63, VHL, DAPK2, LCE1A, PRTN3, PCDHB6, RHOC, GIPC2, UROC1, EHF, TBC1D3C, CACNG5, HRG, NHLH1, HAMP, MSR1, OR1A2, PABPC1, CD1A, KRT25, UGT1A10, TRMU, EPHX4, C1orf56, APH1B, ADGRA3, CAPN7, SETX, TCEA2, WNT8B, UPK2, PPP4R2, RPH3AL, SLC22A8, GPA33, CIDEC, CFHR2, LAMB3, SEMA6B, TEX264, PAH, LCE1B, LYPD2, FTHL17, SRP68, ANGPT4, FSHB, CABP5, ACER1, PLGLB2, KLK10, HOXA10, FAM241B, ELMO3, LAIR2, TAS2R9, STRN3, NLRC5, DMKN, MMP20, CFAP45, CD209, ITGAX, PIK3R1, HHIPL2, FOXI1, NUFIP1, SAA2, LIPC, PGK2, SULT2B1, ECM2, FAM135B, PALM, CST2, TRAK1, DEFB123, ATP6V1G3, CCL3L1, TSSK1B, LAMC2, TNP1, CCRL2, UPK1B, CIMAP1A, KRT26, RASEF, RRM2, ABCB5, CNTN4, KANK4, RPS3A, SLC3A1, RASIP1, APOA2, RGS7, CRISPLD2, PSMD6, SLC36A2, KRT82, ALPK2, ECH1, DEFB125, RHO, MUC15, FAM20B, SFT2D3, PFDN2, NME8, PLEKHS1, FN3K, TMEM51, ANKRD1, CD53, RWDD2B, MAEL, CEACAM5, TMEM176A, OR3A3, NXNL2, CCL28, SHBG, GPRC5C, PIP, NR2E3, MPDZ, BMP8A, CMKLR2, KRTAP22-1, AIFM3, CRHR1, EPX, RNASE2, ZSCAN31, TTLL7, PTPRH, CACNG3, XYLT2, GNA14, ZNHIT6, UMOD, SUSD2, UGT1A6, TMEM129, SLC35E4, ENPP6, CLC, IVL, TMOD3, STEAP4, CRYBA1, LEFTY1, PCDHA9, LONRF2, FNDC11, ZBTB46, MAS1L, PPP3R2, DKK4, KCNIP3, EGFL7, KRT34, NR0B2, SFN, SETBP1, IL36B, KLRC1, CST4, RPL36AL, CLDN18, IL32, OSBPL2, GUCY2F, RGS9, C14orf93, SRD5A1, LILRA5, SULT1A2, APOB, GALNT8, MALL, KCNK18, CNTFR, PSG6, SULT1C2, PPP1R1B, PLA2G2D, CSH1, GCNT3, PRKAR2B, CSRNP2, MATN2, UNC80, SSH3, CDH17, KRT27, CGNL1, FGD4, P2RY4, MMP14, MST1R, ZNF511, IKBKE, PPP1R13L, ADAM7, HS3ST1, BPIFB2, ALOX15B, HOXA4, H2BC17, PAXX, LCE1D, MTMR3, KCNJ3, TMPRSS15, NLRP10, RGS17, HOXD11, CTAG2, WFIKKN2, MS4A5, TINAG, ATP5F1D, COL9A1, C1QC, RNF8, MX2, SERPINB2, HYLS1, GRB7, DEFB132, ANKRD9, ETV7, BBOX1, AMPD3, METTL27, ELOVL3, GABRE, PGF, NUP50, KLK9, CSF3, ACY1, KRTAP20-1, ADGRE1, SP3, C5AR1, MGST1, DYRK2, RNF25, LY75, SIGLEC6, POLL, OR2L13, TMEM41A, SMPD3, RELB, GIP, LAGE3, EFCAB3, HSD17B6, SSX7, IL18, RTL9, KRT14, NGEF, STMN1, CLTRN, SLC39A14, GPALPP1, MAP2K3, SERPINB4, IRX3, BTG3, HOXD8, ACTN3, PKMYT1, MT1B, DYM, GCM1, ELAVL4, SLC8A1, SLC5A7, NRXN1, GYS2, GNRHR, PRSS22, GUCA2A, PICALM, LCE2B, NMUR2, CMTM5, RNF186, PYCR1, IRX5, UACA, FCGR3A, AIF1, KLHDC7A, ASIC5, MYH1, NEK3, BPIFB4, AGXT, KBTBD7, PKD2L1, RXFP2, ZFHX3, LGALS3BP, PRODH2, EDN2, ENSA, ROPN1, RBMXL2, ADCY10, KCNE4, PCSK9, PAQR4, AIRE, GPT, POLR3C, HIGD1B, BPIFB6, LCN2, TIMP3, VPS33A, CD33, NACA2, SLC38A4, PANX3, LRFN3, VTCN1, LCN1, ZNF536, ARHGEF4, SYNE3, CEBPE, TMCO5A, RBP4, SEMA4A, CLPS, TRHR, S100A4, ATP10A, BPIFA3, EBPL, AHSP, GML, OR10A5, DVL3, C1orf116, TPRKB, MTPAP, YTHDC1, APCS, DEFB106A, IL23A, LGALS7, TRIM49, ENOX1, DPP6, PLEK2, NRXN3, HMGCS2, ZSCAN10, HBB, PLOD2, WFDC12, CEACAM6, DEFB103A, CCT6A, FABP5, MUC13, TPSD1, RAPGEFL1, HENMT1, SERPINA1, BPIFB3, F11R, FAM107B, OR2B6, EDN3, HCAR2, DHODH, SERPINC1, ACKR1, FRMD1, DIO3, PLCL1, ARL14, PRF1, DNALI1, NR3C1, CEBPA, CNN3, SPAG11B, NXNL1, NPM2, BMP10, PLAC1, ANO7, SSX4, PNLIPRP2, GINS4, KCNE3, FLVCR2, PRSS8, MSLN, SORD, PLCZ1, KRT1, REG1B, SOST, SMAD2, CFTR, PTK6, ATP12A, GPR15LG, LXN, MIEF2, RIPOR2, HAVCR2, LRRC37A, NKX2-1, PAPPA2, NXF2, BTBD3, PTPRS, S100A2, MANSC1, SLC44A5, SERPIND1, PSG2, NAGS, FSBP, PLAT, TMED6, LCE3C, EFNB2, CGREF1, ITIH4, LCE1E, GJC2, EPB41L1, TBC1D1, LCN6, TUB, HTN1, SLC16A7, SLC26A4, SLC35D2, HCAR1, TRIM31, GFPT1, FAABTP, JAKMIP3, SERPINB3, SPTBN2, NAT2, CYP2B6, ERBB3, GPSM1, FGG, TSPAN15, IMP4, OR6A2, PDZK1, PRB2, STARD13, TBP, GLRX, CIMIP1, MS4A10, RETNLB, STK31, MTM1, CTDSPL, LILRA4, SSUH2, SLC23A1, WFDC8, GYG2, GTSF1L, NOS2, SIRPB1, HNF4A, SLC4A1, HSBP1, GET3, CES5A, MAP7, CSTA, LRRC8E, DCST2, GDPD2, TBC1D21, PDHX, EDAR, BTD, LPAR2, RAB25, TBCD, MPG, ZNF77, ZNF300, SNAPC5, PDE3B, DSC3, SLC7A9, TMEM268, SDR16C5, PNPLA2, SIX2, ZNF572, TENM1, SH3TC2, TP53I3, KDELR2, LCE3E, ATXN3, HLA-DRA, ACP3, GPR142, NOS1, RBBP8NL, CYP1A2, IYD, HPD, CYP4X1, SYT2, PCDHB4, RPL31, GYPA, FFAR2, PARVA, ZNF324, OTULINL, GNPDA1, CDA, AIPL1, COQ3, CRP, ERBB2, PRRT2, PROZ, MC4R, KRT17, SLAMF7, SRARP, RTKN, LBR, CHMP1A, TNS4, DCAF4L2, MAGEB18, GPR17, RPE65, PAX4, SPATA16, TREM1, MATK, GET1, IGF1R, LY6D, CD244, F2, ZBTB40, KCNH5, CEL, GSDMB, CHFR, CNTNAP4, FFAR1, ZDHHC19, GH2, GPX5, NLGN3, FCN2, RFPL1, CYP2D7, CCL18, ABCC3, SLC16A14, THEM5, PCK1, CD5L, OSCAR, OLAH, MPPED1, CEACAM1, PSG1, KRT4, RAB32, PKP3, DPM2, CD1E, MAGEB3, TMEM52B, IGSF11, SCML1, FCRL3, AIF1L, PSMD5, MMP7, FGFR2, KRTAP19-5, ASCL2, BANF2, ZNF80, FOXA1, XCR1, MYEOV, KITLG, C1QTNF5, HPCAL1, LACRT, DNAH9, FFAR3, MNDA, ARL11, SLC5A11, KAZALD1, LINGO2, IHH, JAM2, TNNC1, CTRB1, ZNF436, CFHR5, ELN, RNF41, CLEC4D, SEMA3C, SNRPN, TSGA13, GPR4, HNMT, ACSM1, GZMM, NR2F2, SLC7A10, FABP1, NAGPA, SLC22A12, CPA5, EPHA1, TEX101, HES4, CFH, TYR, CCL3L3, IL1A, NDUFAF3, GFRA4, TRPC3, CST6, SLC39A4, IFT88, PITPNA, LTBR, AADAT, MC3R, UROS, GMFG, PAEP, LY86, LRRC2, ZFTRAF1, OR12D3, VGF, RTL3, MSX1, CATSPER1, MGAT4C, NAPSA, LGTN, PAQR5, FANCG, DEFB119, AKR1D1, CAD, DIRAS3, GDA, GRIN3A, VPS28, DNMT3A, TNFSF11, IFNA21, ME1, PGC, PATE2, DDX52, FCN1, ADGRG1, CBY2, PYY, CLCA1, SLC19A3, MYH2, NAB1, ZIC2, ST6GALNAC1, EVPL, STARD8, TSPAN32, CHRM1, DNAJA4, KRT20, CTSL, FKBP9, STYXL1, SRPX2, HHATL, CYP4F2, PVR, FGFR1, GPR160, SHOX2, HDHD3, MEP1A, FHL5, MYL1, TMEM45B, TFF3, SERPINA4, SERPINB5, HBG1, LACTB2, CCL8, BCHE, CEMIP, EDA, MEST, USP6, BMP8B, ZNF514, SGK2, PTPN14, DPPA2, KISS1, TMC2, SDR9C7, FGF6, LOXL1, HOXA11, MOSMO, ENTPD1, BPI, BPIFB1, BMPR1B, BCL10, LPO, SIGLEC9, CPQ, APOE, NR1I3, ACP4, UBE4A, NOXA1, AGBL2, SCARB1, DNASE1L3, APBA2, SH2D3A, OXGR1, TNNI1, SLC11A1, NFS1, OTUD6A, DEFA1, HTN3, USH2A, FAM156A, ART5, STAP2, RNF2, GLP2R, ODF2, BTNL8, FCRLB, ST6GALNAC3, TSPAN18, UBALD1, IQCF2, SFTPD, TAFA3, CSNK1E, MS4A6E, DDX4, VCY, CBFA2T3, ZNF157, PLN, ELF3, MAGEA6, THOC7, NOTCH3, EAPP, SERPINF1, CLK3, BGN, BCL9L, ARSD, ZNF235, HOOK3, IL22, AKR1B10, ROR1, RIPK4, TUBGCP2, B3GNT8, KIR3DL1, CCT8L2, PLA2G12B, SRPK3, CCDC27, FUT2, CSNK1A1L, SHANK1, C19orf33, F7, TSPAN8, TCAP, SMPD2, KYNU, KCNK10, C1QA, AKR1C3, INS, SIGLEC7, RXFP4, COL18A1, SPATS1, PRSS55, ATP4A, CTNNBL1, CCL20, TEX13B, OR1E2, MYL7, GPX2, ZIM2, SELL, PPP2R3A, ZNF512, NT5DC3, AMDHD1, LCE4A, ZNF445, WHR1, CACNA2D1, SLURP1, PLEKHG6, LCE1F, IZUMO2, TRPM8, PLA2G5, KCNK4, EPS8L3, CAMKK1, AGO4, TREML1, HOXB8, MISP, CHAC1, LOX, BFSP2, TMEM119, MAMLD1, MUCL3, KCND1, IPCEF1, RGS11, IFNA1, CLDN4, OPRD1, CREB5, ATG5, CGB8, C6orf15, SDCBP2, MAP1LC3A, GPLD1, SLC35B3, AIM2, MAGEC3, EIF3I, GGT5, GRB10, DLK2, DUSP8, ENO1, CALHM1, TNFRSF1B, CCL11, MAGEC1, GDF5, GLRA1, PARP12, OR12D2, HMGCL, KRT24, SIGLEC12, KRTAP11-1, BTN1A1, PRAMEF1, DMRTC1, HNF1A, RORC, HSFX1, CFHR1, TERB2, SLC12A8, C5AR2, TTC22, ARFGAP1, MYO1A, KCNJ1, MTARC2, SPINK7, BCAN, VSTM1, AGR2, MAPK4, LCN15, ABCC11, ASGR2, ACR, DDX49, SRXN1, TKFC, CYP24A1, SERPINA12, CD1B, S100A14, MIA, F10, RETN, SLC22A9, MOSPD1, ARNT, TNFRSF4, DEFB1, EDA2R, SNRNP200, IL15RA, ITGAD, CDH1, GNMT, UBD, USE1, MUC7, TRDN, CTAG1B, UPK3B, ZFP41, ATP1B4, KRT16, NCAN, S1PR4, TGIF2LX, CDH18, CALML4, UPK3A, ICAM2, GDF15, SERPINA6, TRIM51, SLC4A3, GNG7, GZMK, FGFBP1, TOM1L1, KRTAP9-3, CDCP2, FCRL5, ASB16, SPANXD, APOLD1, CCL4, TCL1B, MFAP2, MAGEB2, CCN6, CIMAP1D, ABCA8, EHHADH, TOP1MT, HDAC9, CAMK2N1, KRTAP17-1, PSD3, SOX9, F2RL3, DEPP1, IRAG1, NCOR2, SNRK, KIF12, NIPSNAP1, CX3CL1, TRPM6, NHERF4, CNKSR1, TNR, PSORS1C2, STATH, STRC, MMP26, TRAPPC12, PIEZO2, GYPB, TFR2, GPR87, ACE2, OVGP1, CAV2, CD86, PDZRN3, CYP2C9, RAB42, GIPC1, P2RY10, TAS2R16, THAP10, KCNK5, LARP6, DNAJC11, SLC38A5, P2RY2, APOBEC1, HECW1, TIMP4, LARP1, KRT19, ARSL, PRAP1, FOXD1, TBC1D3, SMCP, AVPR2, RNF43, SLC44A4, DBH, ANLN, CDK15, OTC, EGFR, MAGEA3, FSD1, FMO4, MLLT11, TPSG1, SPRR2E, OR1G1, MTMR11, SPRY2, OR2W1, MTARC1, ADGRG3, SLC9A2, IL33R, KRTDAP, TRIM42, SYT8, NTS, CST11, PDX1, VTN, KRT8, LCE3D, CNGA3, RFPL3, PGR, MACROD2, SIGLEC10, UNC45B, FAAH, PGAM2, CBLC, TM4SF1, KRTAP21-1, EPHA2, HIVEP3, SCP2D1, UNKL, LRRC75A, AQP12A, PRB4, COL8A2, TLR10, SLC25A34, ACMSD, SPINK1, TJP3, BEND2, PHLDB3, FIP1L1, PDILT, SIRPB2, CXADR, MTNR1A, CGB1, SLC7A11, ABCA3, DDR1, UNC5CL, LBP, HKDC1, MASP1, CTTNBP2, SKIC2, SCGB1D2, UCN2, RAET1E, SLC25A10, ZNF532, ERG, SH2D2A, IDUA, LGALS4, CARD10, PTGFRN, JAML, CFAP107, SPRR1A, HOXA13, CLEC12B, TMPRSS3, MAMDC4, CYP2F1, ELF4, BCAS1, C8G, TIMP1, MAGEA1, IL36G, ITGB6, C11orf52, LYPD3, LRRC34, GPR15, SAA1, ATOH1, CDC14B, FERRY3, TMEM176B, CSAG3, ARHGAP15, WFIKKN1, TGFBI, MYBL2, AQP4, C4BPB, SCGB2A1, SURF1, GPNMB, CYLC2, BPHL, MYT1, GPR42, GREB1, SLC52A3, SLC22A3, MICAL1, GALNT7, SLC30A8, POP1, CCND1

Column: 13059_2015_605_MOESM1_ESM.xlsx-qRT-PCR_assays-Gene_Name
Genes (34): KLF4, CCND1, KLF2, SMAD4, E2F1, PSMC4, TOP2A, NCOR2, PLK1, ZBTB18, WNT5B, BAX, TCF7L1, IGFBP3, PMEPA1, B2M, GADD45A, WNT10B, MYC, TET2, CDH1, DNMT3B, SDHA, SMAD3, E2F7, NCOA4, CAMK2G, SMAD2, TET3, TET1, HPRT1, BRCA1, FOS, ALDH1A1

Column: 13059_2015_605_MOESM1_ESM.xlsx-TET2-ChIP-seq-qPCR_primers-Gene_Name
Genes (9): CCDC90B, TMEM107, POLDIP3, WDR11, CALM1, DIAPH1, H4C12, PARP2, WDR74
